Paper: PMC6878787 (part 4 of 4)
Gene lists read by software from the paper's tables and supplementary files (Rummagene). Names were converted to human gene symbols, whatever the organism studied; row order is not kept.

Column: NIHMS1511995-supplement-5.xlsx-1584_DAZL-repressed_GO-Unnamed_142
Caption: were significantly enriched for GO terms associated with the extracellular region and plasma membrane (**Data S4**)
Genes (5): CHST2, LTBP3, RASL11B, ECM2, IGDCC4

Column: NIHMS1511995-supplement-5.xlsx-1584_DAZL-repressed_GO-Unnamed_143
Caption: were significantly enriched for GO terms associated with the extracellular region and plasma membrane (**Data S4**)
Genes (5): BST2, PRKCE, IMPA1, LTBP4, TRIL

Column: NIHMS1511995-supplement-5.xlsx-1584_DAZL-repressed_GO-Unnamed_144
Caption: were significantly enriched for GO terms associated with the extracellular region and plasma membrane (**Data S4**)
Genes (6): MGP, SNED1, ECM1, CNRIP1, ACBD4, EYA1

Column: NIHMS1511995-supplement-5.xlsx-1584_DAZL-repressed_GO-Unnamed_145
Caption: were significantly enriched for GO terms associated with the extracellular region and plasma membrane (**Data S4**)
Genes (6): ACTG2, SARAF, PINK1, JAK3, CHODL, LGALS9

Column: NIHMS1511995-supplement-5.xlsx-1584_DAZL-repressed_GO-Unnamed_146
Caption: were significantly enriched for GO terms associated with the extracellular region and plasma membrane (**Data S4**)
Genes (6): SDC3, TMOD3, FEZ1, NUCB2, SMOX, VAMP8

Column: NIHMS1511995-supplement-5.xlsx-1584_DAZL-repressed_GO-Unnamed_147
Caption: were significantly enriched for GO terms associated with the extracellular region and plasma membrane (**Data S4**)
Genes (5): CALHM2, REM1, UBE2M, SLC27A1, DDAH2

Column: NIHMS1511995-supplement-5.xlsx-1584_DAZL-repressed_GO-Unnamed_148
Caption: were significantly enriched for GO terms associated with the extracellular region and plasma membrane (**Data S4**)
Genes (6): STAR, PRMT2, SUSD2, KLHL13, PLS3, VAMP2

Column: NIHMS1511995-supplement-5.xlsx-1584_DAZL-repressed_GO-Unnamed_149
Caption: were significantly enriched for GO terms associated with the extracellular region and plasma membrane (**Data S4**)
Genes (6): MRO, PTPRK, FAM20C, CCDC8, OSR2, NFKB1

Column: NIHMS1511995-supplement-5.xlsx-1584_DAZL-repressed_GO-Unnamed_150
Caption: were significantly enriched for GO terms associated with the extracellular region and plasma membrane (**Data S4**)
Genes (6): CLCA1, PTGR3, ME1, RNF103, POSTN, CKB

Column: NIHMS1511995-supplement-5.xlsx-1584_DAZL-repressed_GO-Unnamed_151
Caption: were significantly enriched for GO terms associated with the extracellular region and plasma membrane (**Data S4**)
Genes (5): SCT, OSR1, RNF215, RCOR3, PROS1

Column: NIHMS1511995-supplement-5.xlsx-1584_DAZL-repressed_GO-Unnamed_152
Caption: were significantly enriched for GO terms associated with the extracellular region and plasma membrane (**Data S4**)
Genes (6): DNASE1L1, ACAD8, AOC3, TCEAL9, ABCA9, RCOR1

Column: NIHMS1511995-supplement-5.xlsx-1584_DAZL-repressed_GO-Unnamed_153
Caption: were significantly enriched for GO terms associated with the extracellular region and plasma membrane (**Data S4**)
Genes (6): ZHX1, LDAF1, NR2F2, LITAF, NRG1, HTRA1

Column: NIHMS1511995-supplement-5.xlsx-1584_DAZL-repressed_GO-Unnamed_154
Caption: were significantly enriched for GO terms associated with the extracellular region and plasma membrane (**Data S4**)
Genes (6): SOSTDC1, TGM2, ADHFE1, AHNAK, TMEM132A, NIBAN1

Column: NIHMS1511995-supplement-5.xlsx-1584_DAZL-repressed_GO-Unnamed_155
Caption: were significantly enriched for GO terms associated with the extracellular region and plasma membrane (**Data S4**)
Genes (6): AARD, PALM2AKAP2, TTC8, RAB3IL1, ZUP1, NT5E

Column: NIHMS1511995-supplement-5.xlsx-1584_DAZL-repressed_GO-Unnamed_156
Caption: were significantly enriched for GO terms associated with the extracellular region and plasma membrane (**Data S4**)
Genes (6): MR1, MDK, CCN1, ADAMTS7, H2AX, TMEM38A

Column: NIHMS1511995-supplement-5.xlsx-1584_DAZL-repressed_GO-Unnamed_157
Caption: were significantly enriched for GO terms associated with the extracellular region and plasma membrane (**Data S4**)
Genes (6): DPT, SPAG9, SLC7A10, HTRA3, MEIS1, LTBR

Column: NIHMS1511995-supplement-5.xlsx-1584_DAZL-repressed_GO-Unnamed_158
Caption: were significantly enriched for GO terms associated with the extracellular region and plasma membrane (**Data S4**)
Genes (6): GLRX, STC2, ACADL, RXFP1, ADAMTS9, ABI3BP

Column: NIHMS1511995-supplement-5.xlsx-1584_DAZL-repressed_GO-Unnamed_159
Caption: were significantly enriched for GO terms associated with the extracellular region and plasma membrane (**Data S4**)
Genes (5): NNT, ABCA6, NEXN, ZBTB7A, ADAMTS8

Column: NIHMS1511995-supplement-5.xlsx-1584_DAZL-repressed_GO-Unnamed_160
Caption: were significantly enriched for GO terms associated with the extracellular region and plasma membrane (**Data S4**)
Genes (5): NAA20, KCP, FUNDC1, IKBIP, NGEF

Column: NIHMS1511995-supplement-5.xlsx-1584_DAZL-repressed_GO-Unnamed_161
Caption: were significantly enriched for GO terms associated with the extracellular region and plasma membrane (**Data S4**)
Genes (6): GIMAP5, SLIT2, SLC41A3, NAV1, WFDC1, POGLUT2

Column: NIHMS1511995-supplement-5.xlsx-1584_DAZL-repressed_GO-Unnamed_162
Caption: were significantly enriched for GO terms associated with the extracellular region and plasma membrane (**Data S4**)
Genes (6): UBC, ADAMTS1, MEIS3, LAMC3, L3MBTL3, SLIT3

Column: NIHMS1511995-supplement-5.xlsx-1584_DAZL-repressed_GO-Unnamed_163
Caption: were significantly enriched for GO terms associated with the extracellular region and plasma membrane (**Data S4**)
Genes (5): PGM1, PAPLN, VGLL3, SPATS2L, POGLUT3

Column: NIHMS1511995-supplement-5.xlsx-1584_DAZL-repressed_GO-Unnamed_164
Caption: were significantly enriched for GO terms associated with the extracellular region and plasma membrane (**Data S4**)
Genes (6): SUSD3, OSBPL1A, PTMS, STC1, SIRT2, MST1R

Column: NIHMS1511995-supplement-5.xlsx-1584_DAZL-repressed_GO-Unnamed_166
Caption: were significantly enriched for GO terms associated with the extracellular region and plasma membrane (**Data S4**)
Genes (5): ADAMTS2, CARMIL1, ECH1, PRKRA, SNX17

Column: NIHMS1511995-supplement-5.xlsx-1584_DAZL-repressed_GO-Unnamed_168
Caption: were significantly enriched for GO terms associated with the extracellular region and plasma membrane (**Data S4**)
Genes (5): ADAMTS4, ELN, FNDC4, SH3BGRL, OAF

Column: NIHMS1511995-supplement-5.xlsx-1584_DAZL-repressed_GO-Unnamed_169
Caption: were significantly enriched for GO terms associated with the extracellular region and plasma membrane (**Data S4**)
Genes (5): ACADSB, NBL1, TMCC2, ISLR, SLC35F5

Column: NIHMS1511995-supplement-5.xlsx-1584_DAZL-repressed_GO-Unnamed_170
Caption: were significantly enriched for GO terms associated with the extracellular region and plasma membrane (**Data S4**)
Genes (5): TPI1, SEC16B, TMEM47, ECI2, PPT1

Column: NIHMS1511995-supplement-5.xlsx-1584_DAZL-repressed_GO-Unnamed_171
Caption: were significantly enriched for GO terms associated with the extracellular region and plasma membrane (**Data S4**)
Genes (5): RILPL1, PHACTR2, PRRG3, EEIG2, PRLR

Column: NIHMS1511995-supplement-5.xlsx-1584_DAZL-repressed_GO-Unnamed_172
Caption: were significantly enriched for GO terms associated with the extracellular region and plasma membrane (**Data S4**)
Genes (6): CALML4, RILPL2, LAMB2, TRMU, IRF2, RAB8B

Column: NIHMS1511995-supplement-5.xlsx-1584_DAZL-repressed_GO-Unnamed_173
Caption: were significantly enriched for GO terms associated with the extracellular region and plasma membrane (**Data S4**)
Genes (6): FSCN1, LAMB1, CDC42EP1, POFUT2, TMED3, XKR5

Column: NIHMS1511995-supplement-5.xlsx-1584_DAZL-repressed_GO-Unnamed_174
Caption: were significantly enriched for GO terms associated with the extracellular region and plasma membrane (**Data S4**)
Genes (6): TMEM86A, NR4A2, ADH1A, CCDC102A, ATP1A2, OSBPL5

Column: NIHMS1511995-supplement-5.xlsx-1584_DAZL-repressed_GO-Unnamed_175
Caption: were significantly enriched for GO terms associated with the extracellular region and plasma membrane (**Data S4**)
Genes (5): PYROXD2, EFS, IGFBP4, NECTIN2, FIBIN

Column: NIHMS1511995-supplement-5.xlsx-1584_DAZL-repressed_GO-Unnamed_176
Caption: were significantly enriched for GO terms associated with the extracellular region and plasma membrane (**Data S4**)
Genes (6): S100A11, ITPR1, NR4A1, CDC42EP3, RNF122, IGFBP5

Column: NIHMS1511995-supplement-5.xlsx-1584_DAZL-repressed_GO-Unnamed_177
Caption: were significantly enriched for GO terms associated with the extracellular region and plasma membrane (**Data S4**)
Genes (6): HGSNAT, S100A10, PYGM, PLTP, NR4A3, EHD2

Column: NIHMS1511995-supplement-5.xlsx-1584_DAZL-repressed_GO-Unnamed_178
Caption: were significantly enriched for GO terms associated with the extracellular region and plasma membrane (**Data S4**)
Genes (6): CSRP1, GSTA2, CDC42EP5, P4HTM, NUPR1, KCNE5

Column: NIHMS1511995-supplement-5.xlsx-1584_DAZL-repressed_GO-Unnamed_179
Caption: were significantly enriched for GO terms associated with the extracellular region and plasma membrane (**Data S4**)
Genes (6): TULP2, ABCB5, PYGL, KLF12, PEAR1, ALKBH8

Column: NIHMS1511995-supplement-5.xlsx-1584_DAZL-repressed_GO-Unnamed_180
Caption: were significantly enriched for GO terms associated with the extracellular region and plasma membrane (**Data S4**)
Genes (6): FSTL1, LAMA2, MAOA, CLEC3B, CEBPB, MAN2C1

Column: NIHMS1511995-supplement-5.xlsx-1584_DAZL-repressed_GO-Unnamed_181
Caption: were significantly enriched for GO terms associated with the extracellular region and plasma membrane (**Data S4**)
Genes (6): NOTCH3, TGFBR2, S100B, CEBPD, SELENBP1, SLC50A1

Column: NIHMS1511995-supplement-5.xlsx-1584_DAZL-repressed_GO-Unnamed_183
Caption: were significantly enriched for GO terms associated with the extracellular region and plasma membrane (**Data S4**)
Genes (6): GREB1L, CXCL16, CYP20A1, GGT5, HGF, HOXD10

Column: NIHMS1511995-supplement-5.xlsx-1584_DAZL-repressed_GO-Unnamed_184
Caption: were significantly enriched for GO terms associated with the extracellular region and plasma membrane (**Data S4**)
Genes (5): LAMA4, TOB1, FAH, KLF15, EBF1

Column: NIHMS1511995-supplement-5.xlsx-1584_DAZL-repressed_GO-Unnamed_185
Caption: were significantly enriched for GO terms associated with the extracellular region and plasma membrane (**Data S4**)
Genes (5): UCKL1, IFI27L1, MAGED1, PTTG1IP, EPS8

Column: NIHMS1511995-supplement-5.xlsx-1584_DAZL-repressed_GO-Unnamed_186
Caption: were significantly enriched for GO terms associated with the extracellular region and plasma membrane (**Data S4**)
Genes (5): HSPA12A, SYT13, RCN3, SFRP1, CSPG4

Column: NIHMS1511995-supplement-5.xlsx-1584_DAZL-repressed_GO-Unnamed_187
Caption: were significantly enriched for GO terms associated with the extracellular region and plasma membrane (**Data S4**)
Genes (6): RCN1, CSRNP1, FGF10, HSPA12B, CCN2, DNAJB1

Column: NIHMS1511995-supplement-5.xlsx-1584_DAZL-repressed_GO-Unnamed_188
Caption: were significantly enriched for GO terms associated with the extracellular region and plasma membrane (**Data S4**)
Genes (5): PENK, JAZF1, H1-0, RCN2, DNAJB4

Column: NIHMS1511995-supplement-5.xlsx-1584_DAZL-repressed_GO-Unnamed_190
Caption: were significantly enriched for GO terms associated with the extracellular region and plasma membrane (**Data S4**)
Genes (5): AVPR1A, ENG, CRYAB, GLB1L, IER2

Column: NIHMS1511995-supplement-5.xlsx-1584_DAZL-repressed_GO-Unnamed_191
Caption: were significantly enriched for GO terms associated with the extracellular region and plasma membrane (**Data S4**)
Genes (6): IL6ST, PON3, DMPK, TGFBR3, COLEC12, IER5

Column: NIHMS1511995-supplement-5.xlsx-1584_DAZL-repressed_GO-Unnamed_192
Caption: were significantly enriched for GO terms associated with the extracellular region and plasma membrane (**Data S4**)
Genes (6): RAI2, LHFPL6, SYTL2, ZCCHC24, BBX, KLHL7

Column: NIHMS1511995-supplement-5.xlsx-1584_DAZL-repressed_GO-Unnamed_193
Caption: were significantly enriched for GO terms associated with the extracellular region and plasma membrane (**Data S4**)
Genes (6): CD53, NHSL2, GSTM1, DLEU7, SLC1A5, MAGED2

Column: NIHMS1511995-supplement-5.xlsx-1584_DAZL-repressed_GO-Unnamed_194
Caption: were significantly enriched for GO terms associated with the extracellular region and plasma membrane (**Data S4**)
Genes (5): SPRY2, GSTM2, ADCK2, SSPN, CD47

Column: NIHMS1511995-supplement-5.xlsx-1584_DAZL-repressed_GO-Unnamed_195
Caption: were significantly enriched for GO terms associated with the extracellular region and plasma membrane (**Data S4**)
Genes (6): SPRY1, ERGIC3, SMPDL3B, GLT8D2, DDX17, RABAC1

Column: NIHMS1511995-supplement-5.xlsx-1584_DAZL-repressed_GO-Unnamed_196
Caption: were significantly enriched for GO terms associated with the extracellular region and plasma membrane (**Data S4**)
Genes (6): GRB10, KLHL5, CASP4, EDNRA, SLMAP, APOE

Column: NIHMS1511995-supplement-5.xlsx-1584_DAZL-repressed_GO-Unnamed_197
Caption: were significantly enriched for GO terms associated with the extracellular region and plasma membrane (**Data S4**)
Genes (6): EDNRB, MAGEE2, HM13, GUCY1A1, SLC1A3, SULT1A1

Column: NIHMS1511995-supplement-5.xlsx-1584_DAZL-repressed_GO-Unnamed_198
Caption: were significantly enriched for GO terms associated with the extracellular region and plasma membrane (**Data S4**)
Genes (6): MAGEE1, CREB3L1, CCN4, LOX, FBXL13, HHIP

Column: NIHMS1511995-supplement-5.xlsx-1584_DAZL-repressed_GO-Unnamed_199
Caption: were significantly enriched for GO terms associated with the extracellular region and plasma membrane (**Data S4**)
Genes (5): LMOD1, PARD3B, GRB14, CSDC2, DSEL

Column: NIHMS1511995-supplement-5.xlsx-1584_DAZL-repressed_GO-Unnamed_200
Caption: were significantly enriched for GO terms associated with the extracellular region and plasma membrane (**Data S4**)
Genes (6): SREK1IP1, SLC4A3, TPPP3, ARHGEF4, CNTLN, TOP2B

Column: NIHMS1511995-supplement-5.xlsx-1584_DAZL-repressed_GO-Unnamed_201
Caption: were significantly enriched for GO terms associated with the extracellular region and plasma membrane (**Data S4**)
Genes (6): SLC43A3, TENM4, EMCN, ARHGEF3, SARDH, PLD1

Column: NIHMS1511995-supplement-5.xlsx-1584_DAZL-repressed_GO-Unnamed_202
Caption: were significantly enriched for GO terms associated with the extracellular region and plasma membrane (**Data S4**)
Genes (5): PCDH9, ACO1, HMGCS1, UBR1, PID1

Column: NIHMS1511995-supplement-5.xlsx-1584_DAZL-repressed_GO-Unnamed_203
Caption: were significantly enriched for GO terms associated with the extracellular region and plasma membrane (**Data S4**)
Genes (6): DCTN2, SORCS2, ACTA2, DYNC1I1, SCAMP2, PCDH7

Column: NIHMS1511995-supplement-5.xlsx-1584_DAZL-repressed_GO-Unnamed_205
Caption: were significantly enriched for GO terms associated with the extracellular region and plasma membrane (**Data S4**)
Genes (6): NAGA, SLC25A4, SOCS3, CD34, ARL3, FOSB

Column: NIHMS1511995-supplement-5.xlsx-1584_DAZL-repressed_GO-Unnamed_206
Caption: were significantly enriched for GO terms associated with the extracellular region and plasma membrane (**Data S4**)
Genes (5): TCF4, SLC25A5, MAN2A2, TXNDC5, FLNC

Column: NIHMS1511995-supplement-5.xlsx-1584_DAZL-repressed_GO-Unnamed_207
Caption: were significantly enriched for GO terms associated with the extracellular region and plasma membrane (**Data S4**)
Genes (6): VEGFA, MYADM, SGCE, MGAT4B, GNS, DHRS3

Column: NIHMS1511995-supplement-5.xlsx-1584_DAZL-repressed_GO-Unnamed_208
Caption: were significantly enriched for GO terms associated with the extracellular region and plasma membrane (**Data S4**)
Genes (5): CCDC80, HOXD9, DHRS4, GULP1, FLNA

Column: NIHMS1511995-supplement-5.xlsx-1584_DAZL-repressed_GO-Unnamed_209
Caption: were significantly enriched for GO terms associated with the extracellular region and plasma membrane (**Data S4**)
Genes (6): TNNI3, HOXD8, CAMK1, STAT6, PJA2, CLDN1

Column: NIHMS1511995-supplement-5.xlsx-1584_DAZL-repressed_GO-Unnamed_211
Caption: were significantly enriched for GO terms associated with the extracellular region and plasma membrane (**Data S4**)
Genes (5): FAM114A1, CPE, KCNK3, ANKRD35, HAS2

Column: NIHMS1511995-supplement-5.xlsx-1584_DAZL-repressed_GO-Unnamed_212
Caption: were significantly enriched for GO terms associated with the extracellular region and plasma membrane (**Data S4**)
Genes (5): FKBP9, ZNF260, CCND3, TGFB1I1, FAT4

Column: NIHMS1511995-supplement-5.xlsx-1584_DAZL-repressed_GO-Unnamed_213
Caption: were significantly enriched for GO terms associated with the extracellular region and plasma membrane (**Data S4**)
Genes (6): GNB2, CPD, FKBP7, PCDH18, BIN1, DDIT4L

Column: NIHMS1511995-supplement-5.xlsx-1584_DAZL-repressed_GO-Unnamed_214
Caption: were significantly enriched for GO terms associated with the extracellular region and plasma membrane (**Data S4**)
Genes (6): NEK7, HMGCS2, THBS1, OTOF, EHBP1L1, SLITRK5

Column: NIHMS1511995-supplement-5.xlsx-1584_DAZL-repressed_GO-Unnamed_215
Caption: were significantly enriched for GO terms associated with the extracellular region and plasma membrane (**Data S4**)
Genes (5): HIC1, NRBP2, THBS2, MARCKS, GNAS

Column: NIHMS1511995-supplement-5.xlsx-1584_DAZL-repressed_GO-Unnamed_216
Caption: were significantly enriched for GO terms associated with the extracellular region and plasma membrane (**Data S4**)
Genes (5): COPZ2, TMSB4X, SMOC2, CD200, THBS3

Column: NIHMS1511995-supplement-5.xlsx-1584_DAZL-repressed_GO-Unnamed_217
Caption: were significantly enriched for GO terms associated with the extracellular region and plasma membrane (**Data S4**)
Genes (5): RBP1, FZD8, MYL6, TLL1, COL9A1

Column: NIHMS1511995-supplement-5.xlsx-1584_DAZL-repressed_GO-Unnamed_218
Caption: were significantly enriched for GO terms associated with the extracellular region and plasma membrane (**Data S4**)
Genes (5): G0S2, SRI, SFXN1, SLC35B2, RTN4

Column: NIHMS1511995-supplement-5.xlsx-1584_DAZL-repressed_GO-Unnamed_219
Caption: were significantly enriched for GO terms associated with the extracellular region and plasma membrane (**Data S4**)
Genes (6): NAAA, A4GALT, SFXN2, SLC38A5, GRAMD1A, NFATC4

Column: NIHMS1511995-supplement-5.xlsx-1584_DAZL-repressed_GO-Unnamed_220
Caption: were significantly enriched for GO terms associated with the extracellular region and plasma membrane (**Data S4**)
Genes (6): TTC23, NRN1, TBX2, AMHR2, TSHZ3, HK2

Column: NIHMS1511995-supplement-5.xlsx-1584_DAZL-repressed_GO-Unnamed_221
Caption: were significantly enriched for GO terms associated with the extracellular region and plasma membrane (**Data S4**)
Genes (6): MAF, SMTNL2, FAM3A, AFF4, EIF4E3, PLAGL1

Column: NIHMS1511995-supplement-5.xlsx-1584_DAZL-repressed_GO-Unnamed_222
Caption: were significantly enriched for GO terms associated with the extracellular region and plasma membrane (**Data S4**)
Genes (6): FHL2, AFF3, BSCL2, VSTM2A, SEMA5A, TSHZ2

Column: NIHMS1511995-supplement-5.xlsx-1584_DAZL-repressed_GO-Unnamed_223
Caption: were significantly enriched for GO terms associated with the extracellular region and plasma membrane (**Data S4**)
Genes (6): CYB5A, GNG11, SLC38A2, AFF2, TTC28, RIPOR2

Column: NIHMS1511995-supplement-5.xlsx-1584_DAZL-repressed_GO-Unnamed_224
Caption: were significantly enriched for GO terms associated with the extracellular region and plasma membrane (**Data S4**)
Genes (6): SEMA5B, COL5A3, ABCC9, ITM2B, AP1S2, TSHZ1

Column: NIHMS1511995-supplement-5.xlsx-1584_DAZL-repressed_GO-Unnamed_225
Caption: were significantly enriched for GO terms associated with the extracellular region and plasma membrane (**Data S4**)
Genes (5): COL5A2, ITM2C, CLU, CREG1, IDH2

Column: NIHMS1511995-supplement-5.xlsx-1584_DAZL-repressed_GO-Unnamed_226
Caption: were significantly enriched for GO terms associated with the extracellular region and plasma membrane (**Data S4**)
Genes (6): PBX1, ITM2A, FBXO4, COL5A1, SERTAD3, MYL9

Column: NIHMS1511995-supplement-5.xlsx-1584_DAZL-repressed_GO-Unnamed_227
Caption: were significantly enriched for GO terms associated with the extracellular region and plasma membrane (**Data S4**)
Genes (6): THRA, SCARB2, IL36R, PIP4P2, NPDC1, SPART

Column: NIHMS1511995-supplement-5.xlsx-1584_DAZL-repressed_GO-Unnamed_228
Caption: were significantly enriched for GO terms associated with the extracellular region and plasma membrane (**Data S4**)
Genes (6): FDXR, MFAP3L, DPP8, CYBA, MORF4L2, GLIPR2

Column: NIHMS1511995-supplement-5.xlsx-1584_DAZL-repressed_GO-Unnamed_229
Caption: were significantly enriched for GO terms associated with the extracellular region and plasma membrane (**Data S4**)
Genes (6): MAGEH1, ID2, NDFIP1, CBX6, RNF13, CRISPLD1

Column: NIHMS1511995-supplement-5.xlsx-1584_DAZL-repressed_GO-Unnamed_230
Caption: were significantly enriched for GO terms associated with the extracellular region and plasma membrane (**Data S4**)
Genes (6): COL6A6, ANGPT2, STARD8, EHBP1, MEST, ID1

Column: NIHMS1511995-supplement-5.xlsx-1584_DAZL-repressed_GO-Unnamed_231
Caption: were significantly enriched for GO terms associated with the extracellular region and plasma membrane (**Data S4**)
Genes (5): SPARCL1, LPL, KIRREL1, TKT, MYC

Column: NIHMS1511995-supplement-5.xlsx-1584_DAZL-repressed_GO-Unnamed_232
Caption: were significantly enriched for GO terms associated with the extracellular region and plasma membrane (**Data S4**)
Genes (5): KLHDC8B, SERTAD1, SCUBE1, MAFF, ID3

Column: NIHMS1511995-supplement-5.xlsx-1584_DAZL-repressed_GO-Unnamed_233
Caption: were significantly enriched for GO terms associated with the extracellular region and plasma membrane (**Data S4**)
Genes (6): BASP1, COL6A3, CD63, HMGN3, ZDHHC2, PTPN9

Column: NIHMS1511995-supplement-5.xlsx-1584_DAZL-repressed_GO-Unnamed_234
Caption: were significantly enriched for GO terms associated with the extracellular region and plasma membrane (**Data S4**)
Genes (6): ZDHHC1, GDF1, COL6A2, STK3, GPR153, MAFB

Column: NIHMS1511995-supplement-5.xlsx-1584_DAZL-repressed_GO-Unnamed_235
Caption: were significantly enriched for GO terms associated with the extracellular region and plasma membrane (**Data S4**)
Genes (6): COL6A1, CKAP4, DYNC2LI1, FBLIM1, SEMA6A, NUMBL

Column: NIHMS1511995-supplement-5.xlsx-1584_DAZL-repressed_GO-Unnamed_236
Caption: were significantly enriched for GO terms associated with the extracellular region and plasma membrane (**Data S4**)
Genes (6): HACL2, PDE10A, TNNT2, ZFHX4, LPAR4, REEP2

Column: NIHMS1511995-supplement-5.xlsx-1584_DAZL-repressed_GO-Unnamed_237
Caption: were significantly enriched for GO terms associated with the extracellular region and plasma membrane (**Data S4**)
Genes (5): TNNT3, LPAR1, SEMA6C, REEP5, LIMD1

Column: NIHMS1511995-supplement-5.xlsx-1584_DAZL-repressed_GO-Unnamed_238
Caption: were significantly enriched for GO terms associated with the extracellular region and plasma membrane (**Data S4**)
Genes (6): TXNDC15, CELF2, CERK, SRPX2, H2BC21, SLC35A1

Column: NIHMS1511995-supplement-5.xlsx-1584_DAZL-repressed_GO-Unnamed_239
Caption: were significantly enriched for GO terms associated with the extracellular region and plasma membrane (**Data S4**)
Genes (5): TLCD2, HABP4, NRP2, CPQ, CAPN6

Column: NIHMS1511995-supplement-5.xlsx-1584_DAZL-repressed_GO-Unnamed_240
Caption: were significantly enriched for GO terms associated with the extracellular region and plasma membrane (**Data S4**)
Genes (5): SCARA3, WNT5A, RAB28, FLRT3, STEAP3

Column: NIHMS1511995-supplement-5.xlsx-1584_DAZL-repressed_GO-Unnamed_241
Caption: were significantly enriched for GO terms associated with the extracellular region and plasma membrane (**Data S4**)
Genes (6): MYLK, SELENOM, STEAP4, WNT5B, CHSY1, PI15

Column: NIHMS1511995-supplement-5.xlsx-1584_DAZL-repressed_GO-Unnamed_242
Caption: were significantly enriched for GO terms associated with the extracellular region and plasma membrane (**Data S4**)
Genes (6): MATN2, PXDN, ST7, RASD1, MXRA8, PAMR1

Column: NIHMS1511995-supplement-5.xlsx-1584_DAZL-repressed_GO-Unnamed_243
Caption: were significantly enriched for GO terms associated with the extracellular region and plasma membrane (**Data S4**)
Genes (5): UNC93B1, NCS1, TAMALIN, CAPN2, VANGL1

Column: NIHMS1511995-supplement-5.xlsx-1584_DAZL-repressed_GO-Unnamed_244
Caption: were significantly enriched for GO terms associated with the extracellular region and plasma membrane (**Data S4**)
Genes (6): RNPEP, ECHDC2, KEAP1, CAPN1, TMEM200A, NRP1

Column: NIHMS1511995-supplement-5.xlsx-1584_DAZL-repressed_GO-Unnamed_245
Caption: were significantly enriched for GO terms associated with the extracellular region and plasma membrane (**Data S4**)
Genes (6): HSD3B1, IL27RA, PCDHGA7, CAVIN3, LSP1, SOX9

Column: NIHMS1511995-supplement-5.xlsx-1584_DAZL-repressed_GO-Unnamed_246
Caption: were significantly enriched for GO terms associated with the extracellular region and plasma membrane (**Data S4**)
Genes (6): MYBPC3, AKT1, PKNOX2, PPARGC1A, HSD3B7, CASD1

Column: NIHMS1511995-supplement-5.xlsx-1584_DAZL-repressed_GO-Unnamed_248
Caption: were significantly enriched for GO terms associated with the extracellular region and plasma membrane (**Data S4**)
Genes (6): GJA1, GSN, RPS6KA4, HES1, PCDHB11, IVD

Column: NIHMS1511995-supplement-5.xlsx-1584_DAZL-repressed_GO-Unnamed_249
Caption: were significantly enriched for GO terms associated with the extracellular region and plasma membrane (**Data S4**)
Genes (5): NDRG2, GNG10, MCRIP2, PAK3, C1QB

Column: NIHMS1511995-supplement-5.xlsx-1584_DAZL-repressed_GO-Unnamed_250
Caption: were significantly enriched for GO terms associated with the extracellular region and plasma membrane (**Data S4**)
Genes (5): DNM1, CAVIN2, LRFN5, MCF2L, RND3

Column: NIHMS1511995-supplement-5.xlsx-1584_DAZL-repressed_GO-Unnamed_251
Caption: were significantly enriched for GO terms associated with the extracellular region and plasma membrane (**Data S4**)
Genes (5): SLC44A2, PCDHB16, ENTPD2, LPAR6, FOXS1

Column: NIHMS1511995-supplement-5.xlsx-1584_DAZL-repressed_GO-Unnamed_252
Caption: were significantly enriched for GO terms associated with the extracellular region and plasma membrane (**Data S4**)
Genes (5): IFNGR2, EVC, IQGAP2, TLE5, PRDM5

Column: NIHMS1511995-supplement-5.xlsx-1584_DAZL-repressed_GO-Unnamed_253
Caption: were significantly enriched for GO terms associated with the extracellular region and plasma membrane (**Data S4**)
Genes (6): EPHX1, RAB12, TCAF1, EGR1, LNX1, HSD17B3

Column: NIHMS1511995-supplement-5.xlsx-1584_DAZL-repressed_GO-Unnamed_254
Caption: were significantly enriched for GO terms associated with the extracellular region and plasma membrane (**Data S4**)
Genes (6): PCSK5, RAMP2, PTGES, RAB13, EVL, RCBTB2
